Paper: PMC5062133
Gene lists read by software from the paper's tables and supplementary files (Rummagene). Names were converted to human gene symbols, whatever the organism studied; row order is not kept.

Column: srep35350-s9.xls-All_Evidence-Target_Gene
Caption: Supplementary Table 8
Genes (68): AKT1, AKT2, AKT3, ATM, BRCA1, CBL, CCND1, CCND2, CCNE1, CDC25A, CDC25B, CDC25C, CDK2, CDK4, CDK6, CDKN1A, CDKN1B, CDKN2C, DDIT4, E2F1, EIF4E, EIF4EBP1, EP300, ERBB2, ERBB3, ERRFI1, FOXO1, FOXO3, GAB1, GRB2, GSK3B, HIPK2, HRAS, IGF1, IGF1R, IRS1, KRAS, MAP2K1, MAPK1, MAPK3, MDM2, MDM4, MET, MSH6, NF1, NRAS, PDGFB, PDGFRA, PDPK1, PIK3CD, PIK3R1, PIK3R2, PLCG1, PLCG2, PRKAA1, PRKAB2, PRKCA, PRKCB, PRKCD, PRKCI, RAF1, RB1, RICTOR, RPS6KA1, RPS6KB1, SPRY2, SRC, STK11

Column: srep35350-s9.xls-Strong_Evidence-Target_Gene
Caption: Supplementary Table 8
Genes (43): AKT1, AKT2, ATM, CCND1, CCND2, CCNE1, CDC25A, CDK2, CDK4, CDK6, CDKN1A, CDKN1B, CDKN2C, DDIT4, E2F1, EIF4EBP1, ERBB2, ERBB3, FOXO1, FOXO3, HIPK2, HRAS, IGF1, IGF1R, KRAS, MAP2K1, MAPK1, MDM2, MDM4, MET, MSH6, NF1, NRAS, PDGFRA, PIK3CD, PIK3R1, PRKCD, RAF1, RB1, RICTOR, RPS6KA1, SPRY2, SRC

Column: srep35350-s10.xls-All_Evidence-Target_Gene
Caption: Supplementary Table 9
Genes (183): ABCG2, ACVR1B, ACVR1C, ACVR2A, ACVR2B, ADM, AGPAT2, AKAP13, AKT1, AKT2, AMPH, AR, ARID4B, ARMCX2, ARMCX3, ATF3, ATM, ATP7B, AURKA, AXIN2, B2M, BACH1, BACH2, BAK1, BCL2, BECN1, BMP2, BRCA1, CAMK4, CASP3, CAV1, CCND1, CD34, CD44, CD46, CD47, CD99, CDC20, CDC25A, CDC42, CDH1, CDH13, CDK2, CDK4, CDKN1A, CDKN1B, CDKN2A, CDX2, CHEK2, CLDN1, CLIP1, COMT, CSF1, CSF1R, CSK, CTNNB1, CTSD, CYP1B1, DAB2, DCC, DLC1, DNAJC15, DNMT1, DNMT3B, DPYD, E2F1, E2F2, E2F3, E2F5, EDN1, EGFR, EIF5A2, EMSY, EPHA2, EPHA5, EPHB2, EPHB4, EPO, EPOR, ERBB2, ERBB3, ERCC1, ERCC2, ETS1, FASLG, FASN, FBXW7, FILIP1L, FOLR1, GJA1, GRN, GSK3B, GSTO2, HIF1A, HMGA1, HOXA9, HRAS, HTRA1, IGF2, IL18, IL6, ITGB3, KDR, KIT, KITLG, KLF6, KLK10, KRAS, LASP1, LATS1, LGALS1, MAD2L1, MAP2K1, MAP2K3, MAP2K4, MAP2K7, MAP3K1, MAP3K2, MAP3K3, MAP3K4, MAP3K5, MAP3K8, MAPK1, MAPK8, MCAM, MCC, MDM2, MEN1, MKI67, MMP14, MMP2, MMP9, MPG, MSH2, MSH3, MSH6, MSN, MTHFR, MUC1, MYC, NBR1, NCOA3, PDGFRA, PIK3CA, PLA2G4C, PLAT, PLAUR, PLPP1, PPARG, PRKACA, PRKCI, PSD3, PTEN, PTGS1, PTK2, RAF1, RPS6KB1, RSF1, SELENBP1, SERPINB5, SERPINE1, SHMT1, SLC2A1, SMAD4, SOD2, SPARC, STAT3, STK11, TBX3, TERT, TFAP2A, TMSB10, TNF, TNFRSF10A, TNFRSF10B, TOP2A, TP53, TUBB3, TYMS, UTRN, VEGFA, WNT2B, XRCC2

Column: srep35350-s10.xls-Strong_Evidence-Target_Gene
Caption: Supplementary Table 9
Genes (89): ABCG2, ACVR1B, ACVR1C, ACVR2A, AGPAT2, AKT1, AKT2, ATM, AXIN2, BAK1, BCL2, BECN1, BMP2, BRCA1, CASP3, CCND1, CDC25A, CDC42, CDK2, CDK4, CDKN1A, CDKN1B, CDKN2A, CDX2, CSF1, CSF1R, DAB2, DNMT1, DNMT3B, DPYD, E2F1, E2F2, E2F3, E2F5, EGFR, EIF5A2, EPO, EPOR, ERBB2, ERBB3, ETS1, FASLG, FBXW7, GJA1, GRN, GSK3B, HIF1A, HMGA1, HOXA9, HRAS, IGF2, IL18, KDR, KIT, KLF6, KRAS, LGALS1, MAP2K1, MAP2K3, MAP2K4, MAP3K5, MAPK1, MDM2, MEN1, MMP14, MMP2, MMP9, MSH2, MSH6, MUC1, MYC, NCOA3, PDGFRA, PLAT, PPARG, PTEN, RAF1, RPS6KB1, SERPINB5, SERPINE1, SMAD4, SOD2, SPARC, STAT3, TERT, TNF, TNFRSF10B, TP53, VEGFA
